Gene lists read by software from the paper's tables and supplementary files (Rummagene). Names were converted to human gene symbols, whatever the organism studied; row order is not kept.

Genes (1397): AAR2, AARS1, AARS2, ABAT, ABCE1, ABL1, ACACB, ACADS, ACD, ACLY, ACOT13, ACP3, ACR, ACSS2, ACTL6A, ACTR1A, ACTR1B, ACTR3, ACYP1, ADD1, ADK, ADPRS, AGPS, AIP, AKR1B1, ALDH1A2, ALDH1L2, ALDH7A1, ALKBH2, ALKBH3, ALKBH5, ALOX5, ALYREF, ANKRD26, ANLN, ANP32B, ANP32E, ANXA1, ANXA4, ANXA5, ANXA7, APEX1, APEX2, API5, APLF, APOD, APRT, APTX, AQR, ARAP1, ARB2A, ARF5, ARIH2, ARL3, ARL6IP6, ARPC1A, ARPC1B, ARPC2, ARPC3, ARPC5, ARRB2, ASAH1, ASF1A, ASS1, ATF1, ATF2, ATF7IP, ATM, ATP23, ATPAF2, ATR, ATRIP, ATRX, ATXN3, AURKB, AZGP1, BABAM2, BAG3, BAG5, BAG6, BANF1, BARD1, BAZ1A, BAZ1B, BCAS2, BCCIP, BCLAF1, BDH1, BKGD, BLM, BLMH, BMI1, BOLA2, BOP1, BPTF, BRAT1, BRCA1, BRCA2, BRCC3, BRD3, BRIP1, BTAF1, BTG2, BUB3, C1QBP, C1orf174, C8orf82, C9orf78, CACYBP, CALB2, CALM2, CAND1, CAND2, CAPG, CARM1, CASP2, CBFB, CBX1, CBX3, CCDC158, CCNA2, CCNH, CCNO, CCT4, CCT7, CCT8, CDC37, CDC42, CDC45, CDC5L, CDC73, CDCA5, CDCA8, CDK1, CDK2, CDK2AP1, CDK3, CDK4, CDK5, CDK5RAP3, CDK7, CDK9, CDKN2A, CDKN2AIP, CDKN2D, CELF1, CENPE, CENPF, CENPL, CENPN, CENPO, CENPS, CENPX, CEP112, CEP290, CEP295, CETN2, CFDP1, CFL2, CGGBP1, CHAF1A, CHAF1B, CHAMP1, CHD1L, CHD3, CHEK1, CHEK2, CHMP2A, CHMP4A, CHMP4B, CHMP5, CHMP7, CHTF18, CIAPIN1, CIB1, CIRBP, CKAP5, CKB, CKS1B, CLIC4, CLK2, CLNS1A, CMAS, CMPK1, CMTR1, CNDP2, CNN3, CNOT7, COPE, COPS3, COPS4, COPS6, CORO7, COTL1, COX4I1, CPNE3, CPS1, CPSF1, CPSF2, CPSF6, CPSF7, CREB1, CRKL, CRYAB, CSNK1A1, CSNK1D, CSNK1E, CSNK2A1, CSNK2A2, CSRP1, CSRP2, CSTB, CSTF1, CSTF2, CSTF3, CTBP1, CTBP2, CTC1, CTNNB1, CTNNBL1, CTPS1, CTSA, CUL2, CUL3, CUL4A, CUX1, CWC15, CWC27, CWF19L1, CYRIA, DARS2, DAZAP1, DBN1, DBR1, DCLRE1A, DCLRE1B, DCLRE1C, DCPH1, DCTN2, DCUN1D1, DCUN1D5, DDB1, DDB2, DDI2, DDRGK1, DDX1, DDX11, DDX17, DDX39A, DDX39B, DDX3X, DDX3Y, DDX42, DDX46, DDX47, DDX5, DDX56, DDX6, DECR1, DEK, DES, DGCR8, DHCR24, DHFR, DHRS2, DHRS4, DHX15, DHX16, DHX36, DHX38, DHX9, DIDO1, DIS3, DLD, DLGAP5, DMC1, DNA2, DNAAF5, DNAJA2, DNAJA3, DNAJB1, DNAJB11, DNAJB2, DNAJB4, DNAJB5, DNAJB6, DNAJB8, DNAJC16, DNAJC17, DNAJC8, DNAJC9, DNLZ, DNM1, DNM1L, DNMT1, DONSON, DPM1, DR1, DRAP1, DRG1, DTYMK, DUSP23, DUSP3, DUT, DYNC1H1, DYNC1LI2, ECHDC1, ECI2, EDF1, EHD2, EIF1, EIF2S3, EIF3I, EIF4A1, EIF4A2, EIF4A3, EIF4H, EIF5, EIF5A, EIF5A2, EIF6, ELAC2, ELAVL1, ELOC, EMD, EME1, EME2, EMG1, ENDOV, ENO1, ENY2, EPM2AIP1, ERCC1, ERCC2, ERCC3, ERCC4, ERCC5, ERCC6, ERCC8, ETAA1, ETHE1, EWSR1, EXO1, EXOSC1, EXOSC10, EXOSC2, EXOSC4, EXOSC5, EXOSC6, EXOSC7, EXOSC8, EXOSC9, EYA1, EYA3, FAAP100, FAAP20, FAAP24, FAF1, FAHD1, FAHD2A, FAM111A, FAM50A, FAN1, FANCA, FANCB, FANCC, FANCD2, FANCE, FANCF, FANCG, FANCI, FANCL, FANCM, FBXL18, FBXO22, FDPS, FEN1, FERMT2, FH, FHL1, FIGNL1, FKBP3, FKBP5, FLII, FLNB, FLNC, FMR1, FOXK1, FRG1, FTO, FUBP1, FUBP3, FUS, FXR2, G2E3, G3BP1, G6PD, GADD45A, GADD45G, GAPDHS, GATAD2A, GATAD2B, GBP2, GEN1, GET3, GFM1, GFM2, GGH, GINS1, GINS3, GINS4, GLOD4, GLRX3, GLRX5, GLS, GMNN, GMPS, GNAI3, GNB2, GNG12, GNL1, GPKOW, GPS1, GPX4, GRPEL1, GRWD1, GSTM3, GTF2A1, GTF2B, GTF2E1, GTF2F1, GTF2F2, GTF2H1, GTF2H2, GTF2H3, GTF2H4, GTF2H5, GTF3C3, GTF3C4, GTPBP1, GTPBP10, GTSE1, H1-0, H1-1, H1-10, H1-2, H1-5, H2AC12, H2AC21, H2AX, H2AZ2, H2BC3, H2BC9, HABP2, HADH, HAT1, HCFC1, HDAC2, HDGF, HDGFL2, HDHD5, HDLBP, HEATR3, HELB, HELLS, HELQ, HIF1AN, HINFP, HINT1, HIRIP3, HLCS, HLTF, HMBOX1, HMCES, HMG20A, HMGA1, HMGB1, HMGB2, HMGB3, HNF1A, HNRNPA0, HNRNPA1, HNRNPA1L2, HNRNPA2B1, HNRNPA3, HNRNPAB, HNRNPCL2, HNRNPD, HNRNPDL, HNRNPF, HNRNPH1, HNRNPH3, HNRNPK, HNRNPL, HNRNPLL, HNRNPM, HNRNPR, HNRNPU, HNRNPUL1, HOOK2, HOOK3, HP1BP3, HPF1, HPRT1, HSF1, HSP90AA1, HSP90AB1, HSPA1B, HSPB7, HSPBP1, HSPD1, HSPH1, HTRA2, HUS1, IDH3B, IFI16, IGHMBP2, IK, ILF2, ILF3, INA, INCENP, INTS13, INTS14, INTS3, INTS9, IPO9, IRAG1, IRF2BPL, IRF9, ISCU, ISOC2, ITPA, JMJD6, JUN, KARS1, KAT2A, KAT5, KAT7, KDM1A, KDM3B, KDM5B, KHDRBS1, KHSRP, KIAA1671, KIF20A, KIF22, KIF23, KIF2A, KIF2B, KIF2C, KIF4A, KIF4B, KIFC1, KLF16, KLHL29, KPNA2, KPNA6, KRR1, KRT13, KRT19, KRT5, KRT78, LAS1L, LDB1, LDHA, LEMD2, LEMD3, LEO1, LIG1, LIG3, LIG4, LIN9, LMCD1, LMNA, LMNB1, LONP1, LPP, LRIF1, LRRC58, LRRC59, LRWD1, LSM8, LTF, LUC7L, LUC7L2, MACROD1, MACROH2A1, MACROH2A2, MAD1L1, MAD2L1, MAD2L2, MAGEA10, MAGEC2, MAGED1, MAGED2, MANF, MAP2K3, MAP3K20, MAPK1, MAPK8, MAPRE1, MASTL, MAT2A, MAT2B, MATR3, MBD3, MBD4, MCCC1, MCM2, MCM3, MCM4, MCM5, MCM6, MCM7, MCMBP, MDC1, MED23, MED25, MEMO1, MEN1, METTL1, METTL3, MGMT, MGST3, MICAL2, MIDEAS, MIER1, MKI67, MLF2, MLH1, MLH3, MLLT11, MMS19, MMS22L, MNAT1, MOB1B, MORC2, MORC3, MORF4L1, MPG, MPLKIP, MRE11, MRGBP, MRI1, MRPL40, MRPS23, MRPS31, MRPS9, MRTO4, MSH2, MSH3, MSH4, MSH5, MSH6, MSN, MTA1, MTA2, MTA3, MTAP, MTHFD1, MTHFD2, MTIF2, MTOR, MTREX, MUS81, MUTYH, MVP, MYBBP1A, MYG1, MYO1C, MYOF, N4BP2L2, NAB2, NABP1, NABP2, NACC1, NAMPT, NAP1L1, NASP, NAT10, NAXE, NBN, NCAPD2, NCAPG, NCAPH2, NCBP1, NCOR2, NDE1, NDRG1, NDUFS2, NEIL1, NEIL2, NEIL3, NEK6, NELFA, NELFB, NELFCD, NELFE, NFATC2IP, NFIA, NFIB, NFS1, NFU1, NFXL1, NFYA, NGLY1, NHEJ1, NIBAN2, NIFK, NIPSNAP1, NIPSNAP3A, NIT1, NIT2, NKX2-1, NLE1, NME1, NME2, NMNAT1, NOL11, NONO, NOP56, NOP58, NOSIP, NPLOC4, NPM1, NR2C1, NR2C2, NR2F1, NR2F2, NR2F6, NRBP1, NRF1, NSMCE1, NSMCE2, NSMCE3, NSMCE4A, NSUN2, NSUN5, NT5DC1, NT5DC2, NTHL1, NTMT1, NUBP2, NUDC, NUDCD2, NUDT1, NUMA1, NUP107, NUP155, NUP50, NUP62, NUSAP1, NUTF2, NXF1, NXN, OARD1, OGG1, ORC1, ORC2, ORC3, ORC4, ORC5, OTUB1, OTULIN, OXCT1, P3H1, P4HA2, PA2G4, PABPN1, PAF1, PAFAH1B1, PAGR1, PALB2, PALLD, PAPOLA, PAPSS1, PARG, PARK7, PARP1, PARP2, PARP3, PARVA, PAWR, PBXIP1, PCIF1, PCLAF, PCNA, PCNP, PDCD4, PDCD5, PDCD6, PDE12, PDK1, PDK3, PDLIM2, PDLIM4, PDS5A, PDXK, PEA15, PELO, PEPD, PER1, PFN1, PHAX, PHB2, PHF14, PHF8, PIAS1, PIAS2, PIAS3, PIAS4, PIN1, PIN4, PIP, PIR, PITX1, PIWIL1, PKN2, PKP3, PLAA, PLK1, PLPBP, PLRG1, PML, PMM2, PMPCA, PMS1, PMS2, PNKP, PNPT1, POGZ, POLA1, POLA2, POLB, POLD1, POLD2, POLD3, POLD4, POLDIP2, POLE, POLE2, POLG, POLG2, POLH, POLI, POLK, POLL, POLM, POLN, POLQ, POLR1C, POLR1G, POLR2A, POLR2C, POLR2D, POLR2E, POLR2G, POLR2H, POLR3C, PON2, POT1, PPA1, PPIAL4G, PPID, PPIE, PPIL2, PPIL4, PPM1D, PPM1E, PPME1, PPP1CA, PPP1CB, PPP1CC, PPP1R10, PPP1R12A, PPP1R7, PPP1R8, PPP2CA, PPP2R1A, PPP2R5D, PPWD1, PQBP1, PRC1, PRCC, PRDX1, PRDX2, PRDX5, PREP, PRIM1, PRIM2, PRIMPOL, PRKCA, PRKCG, PRKDC, PRMT1, PRMT5, PRMT6, PRORP, PRPF18, PRPF19, PRPF3, PRPF31, PRPF4, PRPF40A, PRPF40B, PRPF6, PRPF8, PSIP1, PSMA5, PSMA6, PSMA7, PSMA8, PSMB1, PSMB6, PSMB7, PSMC2, PSMC3, PSMC4, PSMC6, PSMD10, PSMD2, PSMD5, PSMD9, PSME1, PSME3, PSME3IP1, PSPC1, PTBP1, PTBP2, PTCD3, PTK2, PTPA, PTPMT1, PUF60, PURB, PUS1, PUS7, PWP2, PYGO2, QKI, QRICH1, QTRT1, RAB2B, RAB3B, RACGAP1, RAD1, RAD17, RAD18, RAD21, RAD23A, RAD23B, RAD50, RAD51, RAD51B, RAD51C, RAD51D, RAD52, RAD54B, RAD54L, RAD54L2, RAD9A, RADX, RAE1, RALY, RAMAC, RANBP1, RANBP2, RANBP9, RANGAP1, RAP1A, RAPGEF2, RASSF7, RAVER1, RB1, RBBP4, RBBP7, RBBP8, RBFOX1, RBFOX2, RBM10, RBM12, RBM14, RBM15, RBM22, RBM27, RBM39, RBM4, RBM8A, RBMX, RCC1, RCC2, RCN2, RCOR1, RCOR3, RDM1, RECQL, RECQL4, RECQL5, REV1, REV3L, REXO2, RFC1, RFC2, RFC3, RFC4, RFC5, RFWD3, RIDA, RIF1, RIMOC1, RING1, RLIM, RMI1, RMI2, RNASEH2A, RNF168, RNF2, RNF20, RNF220, RNF4, RNF40, RNF8, RNGTT, RNMT, RNPEP, RNPS1, RPA1, RPA2, RPA3, RPA4, RPAIN, RPL11, RPL19, RPL27A, RPL38, RPL4, RPL7A, RPLP0, RPP30, RPRD1A, RPRD1B, RPS14, RPS15A, RPS20, RPS24, RPS27L, RPS3, RPS9, RRM1, RRM2, RRM2B, RSF1, RTCA, RTCB, RTEL1, RTF1, RTF2, RTRAF, RUNX1, RUNX2, RUVBL1, RUVBL2, RXRA, RXRB, RYBP, S100A11, S100A14, S100A16, S100A6, SAAL1, SAE1, SAFB, SAP18, SAP30BP, SAR1B, SARNP, SARS2, SART1, SART3, SBF2, SBNO1, SCRN3, SDHA, SEH1L, SEMG2, SENP7, SEPHS1, SERBP1, SERPINH1, SET, SETD7, SETMAR, SETX, SF1, SF3A1, SF3B2, SF3B6, SFN, SFPQ, SGTA, SH3BGRL, SH3GLB2, SHLD1, SHLD2, SHLD3, SHPRH, SIMC1, SIN3A, SIRT1, SIRT2, SIRT3, SKIC8, SKP1, SKP2, SLF1, SLF2, SLFN11, SLFN5, SLIRP, SLX1A, SLX4, SLX4IP, SMAD9, SMARCA2, SMARCA5, SMARCAD1, SMARCAL1, SMARCB1, SMARCD3, SMARCE1, SMC1A, SMC2, SMC3, SMC4, SMC5, SMC6, SMCHD1, SMN1, SMNDC1, SMPD4, SMU1, SMUG1, SND1, SNF8, SNRNP200, SNRPA, SNRPA1, SNRPB, SNRPC, SNRPE, SNU13, SNW1, SNX6, SOD1, SP1, SP140L, SPAG7, SPANXC, SPC24, SPDL1, SPIN1, SPO11, SPR, SPRR3, SPRTN, SPRYD4, SRBD1, SRI, SRM, SRP54, SRRT, SRSF10, SRSF3, SRSF7, SSB, SSBP1, SSRP1, SSU72, SSX1, STAG2, STAT1, STAT3, STAT6, STK3, STK38, STN1, STOML2, STRAP, STRN3, STXBP2, STYX, SUB1, SUCLG2, SUGT1, SUMO1, SUMO2, SUMO3, SUN1, SUN2, SUPT16H, SUPT5H, SUPT6H, SUPV3L1, SUZ12, SYMPK, TACO1, TACSTD2, TADA2B, TADA3, TAGLN3, TALDO1, TARDBP, TASOR, TASOR2, TATDN1, TAX1BP3, TBCA, TBL1XR1, TBL3, TBP, TBPL1, TBPL2, TBR1, TCEA1, TCEAL2, TCEAL5, TCERG1, TCF12, TCOF1, TDG, TDP1, TDP2, TEN1, TENT4A, TERF1, TERF2, TERF2IP, TFAM, TFAP2D, TFDP2, TFIP11, THAP6, THOC6, THOP1, THRAP3, TIA1, TIAL1, TIGAR, TINF2, TKT, TMEM109, TMEM201, TMPO, TNNI2, TNP1, TNPO1, TNPO3, TONSL, TOP1, TOP2A, TOP2B, TOP3A, TOPBP1, TOR1A, TOR1AIP1, TOX3, TOX4, TP53, TP53BP1, TP73, TPM2, TPM3, TPR, TPX2, TRA2A, TRAP1, TREX1, TREX2, TRIM22, TRIM25, TRIM27, TRIM28, TRIM33, TRIM73, TRIP13, TRIR, TRMT1, TRMT10C, TRMT112, TRMT5, TRMT6, TRMT61A, TRNT1, TSEN34, TSFM, TSLIG2, TSLIG3B, TUBA4A, TUBB2B, TUBB6, TUBG1, TUFM, TWF2, TXNL1, TXNRD1, TYMS, U2AF2, UAP1, UBA1, UBA2, UBA52, UBA6, UBE2A, UBE2B, UBE2D2, UBE2I, UBE2L3, UBE2N, UBE2S, UBE2T, UBE2V1, UBE2V2, UBQLN4, UBR5, UBTF, UFD1, UFM1, UGDH, UIMC1, UNG, UPF1, UPP1, USP1, USP11, USP13, USP14, USP28, USP48, USP7, UTP6, UVRAG, VARS1, VASP, VCP, VIM, VPS25, VPS4B, VRK1, VRK2, WAPL, WBP2, WBP4, WDHD1, WDR3, WDR36, WDR4, WDR5, WDR55, WDR70, WDR82, WEE1, WRN, WRNIP1, XAB2, XPA, XPC, XPOT, XRCC1, XRCC2, XRCC3, XRCC4, XRCC5, XRCC6, XRN2, YARS1, YBX1, YJU2, YWHAB, YY1, YY2, ZBTB21, ZBTB48, ZC3H14, ZCCHC10, ZFP91, ZMIZ1, ZMYM2, ZNF148, ZNF207, ZNF219, ZNF281, ZNF773, ZNF799, ZNF827, ZRANB3, ZYX
Column: 41556_2025_1852_MOESM2_ESM.xlsx-Table_S1-Gene

Genes (1113): AAR2, AARS1, AARS2, ABAT, ABCE1, ACACB, ACADS, ACD, ACLY, ACOT13, ACP3, ACR, ACSS2, ACTL6A, ACTR1A, ACTR1B, ACTR3, ACYP1, ADD1, ADK, AGPS, AIP, AKR1B1, ALDH1A2, ALDH1L2, ALDH7A1, ALKBH5, ALOX5, ALYREF, ANKRD26, ANLN, ANP32B, ANP32E, ANXA1, ANXA4, ANXA5, ANXA7, API5, APOD, APRT, AQR, ARAP1, ARB2A, ARF5, ARIH2, ARL3, ARL6IP6, ARPC1A, ARPC1B, ARPC2, ARPC3, ARPC5, ARRB2, ASAH1, ASS1, ATF1, ATF7IP, ATPAF2, AURKB, AZGP1, BABAM2, BAG3, BAG5, BAG6, BANF1, BARD1, BAZ1A, BCAS2, BCCIP, BCLAF1, BDH1, BKGD, BLMH, BMI1, BOLA2, BOP1, BPTF, BRAT1, BRD3, BTAF1, BUB3, C1QBP, C1orf174, C8orf82, C9orf78, CACYBP, CALB2, CALM2, CAND1, CAND2, CAPG, CARM1, CASP2, CBFB, CBX1, CBX3, CCDC158, CCNA2, CCT4, CCT7, CCT8, CDC37, CDC42, CDC45, CDC5L, CDC73, CDCA5, CDCA8, CDK1, CDK2, CDK2AP1, CDK3, CDK4, CDK5, CDK5RAP3, CDK9, CDKN2A, CDKN2AIP, CELF1, CENPE, CENPF, CENPL, CENPN, CENPO, CENPS, CEP112, CEP290, CEP295, CFDP1, CFL2, CGGBP1, CHAF1B, CHAMP1, CHD3, CHMP2A, CHMP4A, CHMP4B, CHMP5, CHMP7, CHTF18, CIAPIN1, CIRBP, CKAP5, CKB, CKS1B, CLIC4, CLNS1A, CMAS, CMPK1, CMTR1, CNDP2, CNN3, COPE, COPS3, COPS4, COPS6, CORO7, COTL1, COX4I1, CPNE3, CPS1, CPSF1, CPSF2, CPSF6, CPSF7, CREB1, CRKL, CRYAB, CSNK1A1, CSNK2A1, CSNK2A2, CSRP1, CSRP2, CSTB, CSTF1, CSTF2, CSTF3, CTBP1, CTBP2, CTNNB1, CTNNBL1, CTPS1, CTSA, CUL2, CUL3, CUL4A, CUX1, CWC15, CWC27, CWF19L1, CYRIA, DARS2, DAZAP1, DBN1, DBR1, DCPH1, DCTN2, DCUN1D1, DCUN1D5, DDI2, DDRGK1, DDX1, DDX17, DDX39A, DDX39B, DDX3X, DDX3Y, DDX42, DDX46, DDX47, DDX5, DDX56, DDX6, DECR1, DEK, DES, DGCR8, DHCR24, DHFR, DHRS2, DHRS4, DHX15, DHX16, DHX36, DHX38, DHX9, DIDO1, DIS3, DLD, DNAAF5, DNAJA2, DNAJA3, DNAJB1, DNAJB11, DNAJB2, DNAJB4, DNAJB5, DNAJB6, DNAJB8, DNAJC16, DNAJC17, DNAJC8, DNAJC9, DNLZ, DNM1, DNM1L, DONSON, DPM1, DR1, DRAP1, DRG1, DTYMK, DUSP23, DUSP3, DYNC1H1, DYNC1LI2, ECHDC1, ECI2, EDF1, EHD2, EIF1, EIF2S3, EIF3I, EIF4A1, EIF4A2, EIF4A3, EIF4H, EIF5, EIF5A, EIF5A2, EIF6, ELAC2, ELAVL1, ELOC, EMD, EMG1, ENO1, ENY2, EPM2AIP1, ETHE1, EWSR1, EXOSC1, EXOSC10, EXOSC2, EXOSC4, EXOSC5, EXOSC6, EXOSC7, EXOSC8, EXOSC9, FAF1, FAHD1, FAHD2A, FAM111A, FAM50A, FBXL18, FBXO22, FDPS, FERMT2, FH, FHL1, FIGNL1, FKBP3, FKBP5, FLII, FLNB, FLNC, FMR1, FOXK1, FRG1, FTO, FUBP3, FUS, FXR2, G2E3, G3BP1, G6PD, GAPDHS, GATAD2A, GATAD2B, GBP2, GET3, GFM1, GFM2, GGH, GINS1, GINS3, GINS4, GLOD4, GLRX3, GLRX5, GLS, GMNN, GMPS, GNAI3, GNB2, GNG12, GNL1, GPKOW, GPS1, GPX4, GRPEL1, GRWD1, GSTM3, GTF2A1, GTF2B, GTF2E1, GTF2F1, GTF2F2, GTF3C3, GTF3C4, GTPBP1, GTPBP10, H1-0, H1-1, H1-10, H1-2, H1-5, H2AC12, H2AC21, H2AZ2, H2BC3, H2BC9, HABP2, HADH, HAT1, HCFC1, HDAC2, HDGF, HDGFL2, HDHD5, HDLBP, HEATR3, HELB, HELLS, HIF1AN, HINT1, HIRIP3, HLCS, HMBOX1, HMCES, HMG20A, HMGA1, HMGB3, HNF1A, HNRNPA0, HNRNPA1, HNRNPA1L2, HNRNPA2B1, HNRNPA3, HNRNPAB, HNRNPCL2, HNRNPD, HNRNPDL, HNRNPF, HNRNPH1, HNRNPH3, HNRNPK, HNRNPL, HNRNPLL, HNRNPM, HNRNPR, HNRNPU, HNRNPUL1, HOOK2, HOOK3, HP1BP3, HPF1, HPRT1, HSF1, HSP90AA1, HSP90AB1, HSPA1B, HSPB7, HSPBP1, HSPD1, HSPH1, HTRA2, IDH3B, IFI16, IK, ILF2, ILF3, INA, INCENP, INTS13, INTS14, INTS3, INTS9, IPO9, IRAG1, IRF2BPL, IRF9, ISCU, ISOC2, ITPA, JMJD6, JUN, KARS1, KAT7, KDM1A, KDM3B, KDM5B, KHDRBS1, KHSRP, KIAA1671, KIF20A, KIF22, KIF23, KIF2A, KIF2B, KIF2C, KIF4A, KIF4B, KIFC1, KLF16, KLHL29, KPNA2, KPNA6, KRR1, KRT13, KRT19, KRT5, KRT78, LAS1L, LDB1, LDHA, LEMD2, LEMD3, LEO1, LIN9, LMCD1, LMNA, LMNB1, LONP1, LPP, LRRC58, LRRC59, LRWD1, LSM8, LTF, LUC7L, LUC7L2, MACROD1, MACROH2A1, MACROH2A2, MAD1L1, MAD2L1, MAGEA10, MAGEC2, MAGED1, MAGED2, MANF, MAP2K3, MAP3K20, MAPK1, MAPK8, MAPRE1, MASTL, MAT2A, MAT2B, MATR3, MBD3, MCCC1, MCM2, MCM3, MCM4, MCM5, MCM6, MCM7, MCMBP, MED23, MED25, MEMO1, METTL1, METTL3, MGST3, MICAL2, MIDEAS, MIER1, MKI67, MLF2, MLLT11, MOB1B, MORC2, MORC3, MORF4L1, MRGBP, MRI1, MRPL40, MRPS23, MRPS31, MRPS9, MRTO4, MSN, MTA1, MTA2, MTA3, MTAP, MTHFD1, MTHFD2, MTIF2, MTREX, MVP, MYG1, MYO1C, MYOF, N4BP2L2, NAB2, NACC1, NAMPT, NAP1L1, NASP, NAT10, NAXE, NCAPD2, NCAPG, NCAPH2, NCBP1, NCOR2, NDE1, NDRG1, NDUFS2, NEK6, NELFA, NELFB, NELFCD, NELFE, NFATC2IP, NFIA, NFIB, NFS1, NFU1, NFXL1, NFYA, NGLY1, NIBAN2, NIFK, NIPSNAP1, NIPSNAP3A, NIT1, NIT2, NKX2-1, NLE1, NME1, NME2, NMNAT1, NOL11, NOP56, NOP58, NOSIP, NPLOC4, NR2C1, NR2C2, NR2F1, NR2F2, NR2F6, NRBP1, NRF1, NSMCE1, NSMCE2, NSUN2, NSUN5, NT5DC1, NT5DC2, NTMT1, NUBP2, NUDC, NUDCD2, NUMA1, NUP107, NUP155, NUP50, NUP62, NUSAP1, NUTF2, NXF1, NXN, OARD1, ORC1, ORC2, ORC3, ORC4, ORC5, OTUB1, OTULIN, OXCT1, P3H1, P4HA2, PA2G4, PABPN1, PAF1, PAFAH1B1, PAGR1, PALLD, PAPOLA, PAPSS1, PARK7, PARP3, PARVA, PAWR, PBXIP1, PCIF1, PCLAF, PCNP, PDCD4, PDCD5, PDCD6, PDE12, PDK1, PDK3, PDLIM2, PDLIM4, PDS5A, PDXK, PEA15, PELO, PEPD, PFN1, PHAX, PHB2, PHF14, PHF8, PIAS1, PIAS2, PIAS3, PIAS4, PIN1, PIN4, PIP, PIR, PITX1, PIWIL1, PKN2, PKP3, PLAA, PLK1, PLPBP, PLRG1, PML, PMM2, PMPCA, PNPT1, POGZ, POLA2, POLD3, POLDIP2, POLR1C, POLR1G, POLR2A, POLR2D, POLR3C, PON2, POT1, PPA1, PPIAL4G, PPID, PPIE, PPIL2, PPIL4, PPM1D, PPM1E, PPME1, PPP1CA, PPP1CB, PPP1CC, PPP1R10, PPP1R12A, PPP1R7, PPP1R8, PPP2CA, PPP2R1A, PPP2R5D, PPWD1, PQBP1, PRC1, PRCC, PRDX5, PREP, PRIM1, PRIM2, PRKCA, PRMT1, PRMT5, PRORP, PRPF18, PRPF3, PRPF31, PRPF4, PRPF40A, PRPF40B, PRPF6, PRPF8, PSIP1, PSMA5, PSMA6, PSMA7, PSMA8, PSMB1, PSMB6, PSMB7, PSMC2, PSMC3, PSMC4, PSMC6, PSMD10, PSMD2, PSMD5, PSMD9, PSME1, PSME3, PSME3IP1, PSPC1, PTBP1, PTBP2, PTCD3, PTK2, PTPA, PTPMT1, PUF60, PURB, PUS1, PUS7, PWP2, PYGO2, QKI, QRICH1, QTRT1, RAB2B, RAB3B, RACGAP1, RAD54L2, RADX, RAE1, RALY, RAMAC, RANBP1, RANBP2, RANBP9, RANGAP1, RAP1A, RAPGEF2, RAVER1, RB1, RBBP4, RBBP7, RBFOX1, RBFOX2, RBM10, RBM12, RBM14, RBM15, RBM22, RBM27, RBM39, RBM4, RBM8A, RBMX, RCC1, RCC2, RCN2, RCOR1, RCOR3, REXO2, RFC1, RFC2, RFC3, RFC4, RFC5, RIDA, RIF1, RIMOC1, RING1, RLIM, RMI1, RMI2, RNASEH2A, RNF2, RNF20, RNF220, RNF40, RNGTT, RNMT, RNPEP, RNPS1, RPL11, RPL19, RPL27A, RPL38, RPL4, RPL7A, RPLP0, RPP30, RPRD1A, RPRD1B, RPS14, RPS15A, RPS20, RPS24, RPS3, RPS9, RRM1, RSF1, RTCA, RTCB, RTF1, RTF2, RTRAF, RUNX1, RUNX2, RUVBL1, RXRA, RXRB, RYBP, S100A11, S100A14, S100A16, S100A6, SAAL1, SAE1, SAFB, SAP18, SAP30BP, SAR1B, SARNP, SARS2, SART1, SART3, SBF2, SBNO1, SCRN3, SDHA, SEH1L, SEMG2, SENP7, SEPHS1, SERBP1, SERPINH1, SET, SETD7, SF1, SF3A1, SF3B2, SF3B6, SFN, SFPQ, SGTA, SH3BGRL, SH3GLB2, SIMC1, SIN3A, SIRT2, SIRT3, SKIC8, SKP1, SKP2, SLFN11, SLFN5, SLIRP, SMAD9, SMARCA2, SMARCA5, SMARCAD1, SMARCB1, SMARCD3, SMARCE1, SMC2, SMC4, SMN1, SMNDC1, SMPD4, SMU1, SND1, SNF8, SNRNP200, SNRPA, SNRPA1, SNRPB, SNRPC, SNRPE, SNU13, SNW1, SNX6, SP1, SP140L, SPAG7, SPANXC, SPC24, SPDL1, SPIN1, SPR, SPRR3, SPRYD4, SRBD1, SRI, SRM, SRP54, SRRT, SRSF10, SRSF3, SRSF7, SSB, SSBP1, SSU72, SSX1, STAG2, STAT1, STAT3, STAT6, STK3, STK38, STN1, STOML2, STRAP, STRN3, STXBP2, STYX, SUB1, SUCLG2, SUGT1, SUMO1, SUMO2, SUMO3, SUN1, SUN2, SUPT5H, SUPT6H, SUPV3L1, SUZ12, SYMPK, TACO1, TACSTD2, TADA2B, TAGLN3, TALDO1, TARDBP, TATDN1, TAX1BP3, TBCA, TBL1XR1, TBL3, TBP, TBPL1, TBPL2, TBR1, TCEAL2, TCEAL5, TCERG1, TCF12, TCOF1, TERF1, TERF2, TERF2IP, TFAM, TFAP2D, TFDP2, TFIP11, THAP6, THOC6, THOP1, THRAP3, TIA1, TIAL1, TIGAR, TINF2, TKT, TMEM109, TMEM201, TMPO, TNNI2, TNPO1, TNPO3, TOP1, TOP2B, TOP3A, TOR1A, TOR1AIP1, TOX3, TOX4, TPM2, TPM3, TPR, TPX2, TRA2A, TRAP1, TRIM22, TRIM25, TRIM27, TRIM33, TRIM73, TRIR, TRMT1, TRMT10C, TRMT112, TRMT5, TRMT6, TRMT61A, TRNT1, TSEN34, TSFM, TSLIG2, TSLIG3B, TUBA4A, TUBB2B, TUBB6, TUBG1, TUFM, TWF2, TXNL1, TXNRD1, U2AF2, UAP1, UBA1, UBA2, UBA52, UBA6, UBE2D2, UBE2I, UBE2L3, UBE2S, UBR5, UBTF, UFD1, UFM1, UGDH, UPP1, USP11, USP13, USP14, USP28, USP48, USP7, UTP6, VARS1, VASP, VIM, VPS25, VPS4B, VRK1, VRK2, WAPL, WBP2, WBP4, WDHD1, WDR3, WDR36, WDR5, WDR55, WDR70, WDR82, WRNIP1, XPOT, XRN2, YARS1, YJU2, YWHAB, YY1, YY2, ZBTB21, ZBTB48, ZC3H14, ZCCHC10, ZFP91, ZMIZ1, ZMYM2, ZNF148, ZNF207, ZNF219, ZNF281, ZNF773, ZNF799, ZNF827, ZYX
Column: 41556_2025_1852_MOESM2_ESM.xlsx-Table_S3-Gene; 41556_2025_1852_MOESM2_ESM.xlsx-S5_-_PrimPol_vs_WT_T6_un_pool1-eHAP_iCas9_WT_vs_PRIMPOL_KO_-_untreated_Pool_1; 41556_2025_1852_MOESM2_ESM.xlsx-S5_-PrimPol_vs_WT_T6_CDDP_pool1-eHAP_iCas9_WT_vs_PRIMPOL_KO_-_cisplatin_treated_Pool_1_-_related_to_Figure_2D; 41556_2025_1852_MOESM2_ESM.xlsx-S5_-_PrimPol_CDDP_vs_un_pool1-eHAP_PRIMPOL_KO_cisplatin_vs_untreated_-_Pool_1_-_related_to_Figure_2F

Genes (286): ABL1, ADPRS, ALKBH2, ALKBH3, APEX1, APEX2, APLF, APTX, ASF1A, ATF2, ATM, ATP23, ATR, ATRIP, ATRX, ATXN3, BABAM2, BAZ1B, BLM, BRCA1, BRCA2, BRCC3, BRIP1, BTG2, CCNH, CCNO, CDK7, CDKN2D, CENPX, CETN2, CHAF1A, CHD1L, CHEK1, CHEK2, CIB1, CLK2, CNOT7, CSNK1D, CSNK1E, CTC1, DCLRE1A, DCLRE1B, DCLRE1C, DDB1, DDB2, DDX11, DLGAP5, DMC1, DNA2, DNMT1, DUT, EME1, EME2, ENDOV, ERCC1, ERCC2, ERCC3, ERCC4, ERCC5, ERCC6, ERCC8, ETAA1, EXO1, EYA1, EYA3, FAAP100, FAAP20, FAAP24, FAN1, FANCA, FANCB, FANCC, FANCD2, FANCE, FANCF, FANCG, FANCI, FANCL, FANCM, FEN1, FUBP1, GADD45A, GADD45G, GEN1, GTF2H1, GTF2H2, GTF2H3, GTF2H4, GTF2H5, GTSE1, H2AX, HELQ, HINFP, HLTF, HMGB1, HMGB2, HUS1, IGHMBP2, KAT2A, KAT5, LIG1, LIG3, LIG4, LRIF1, MAD2L2, MBD4, MDC1, MEN1, MGMT, MLH1, MLH3, MMS19, MMS22L, MNAT1, MPG, MPLKIP, MRE11, MSH2, MSH3, MSH4, MSH5, MSH6, MTOR, MUS81, MUTYH, MYBBP1A, NABP1, NABP2, NBN, NEIL1, NEIL2, NEIL3, NHEJ1, NONO, NPM1, NSMCE3, NSMCE4A, NTHL1, NUDT1, OGG1, PALB2, PARG, PARP1, PARP2, PCNA, PER1, PMS1, PMS2, PNKP, POLA1, POLB, POLD1, POLD2, POLD4, POLE, POLE2, POLG, POLG2, POLH, POLI, POLK, POLL, POLM, POLN, POLQ, POLR2C, POLR2E, POLR2G, POLR2H, PPP1R10, PRDX1, PRDX2, PRIMPOL, PRKCG, PRKDC, PRMT6, PRPF19, RAD1, RAD17, RAD18, RAD21, RAD23A, RAD23B, RAD50, RAD51, RAD51B, RAD51C, RAD51D, RAD52, RAD54B, RAD54L, RAD9A, RASSF7, RBBP8, RDM1, RECQL, RECQL4, RECQL5, REV1, REV3L, RFWD3, RNF168, RNF4, RNF8, RPA1, RPA2, RPA3, RPA4, RPAIN, RPS27L, RRM2, RRM2B, RTEL1, RUVBL2, SETMAR, SETX, SHLD1, SHLD2, SHLD3, SHPRH, SIRT1, SLF1, SLF2, SLX1A, SLX4, SLX4IP, SMARCAL1, SMC1A, SMC3, SMC5, SMC6, SMCHD1, SMUG1, SOD1, SPO11, SPRTN, SSRP1, SUPT16H, TADA3, TASOR, TASOR2, TCEA1, TDG, TDP1, TDP2, TEN1, TENT4A, TNP1, TONSL, TOP2A, TOPBP1, TP53, TP53BP1, TP73, TREX1, TREX2, TRIM28, TRIP13, TYMS, UBE2A, UBE2B, UBE2N, UBE2T, UBE2V1, UBE2V2, UBQLN4, UIMC1, UNG, UPF1, USP1, UVRAG, VCP, WDR4, WEE1, WRN, XAB2, XPA, XPC, XRCC1, XRCC2, XRCC3, XRCC4, XRCC5, XRCC6, YBX1, ZRANB3
Column: 41556_2025_1852_MOESM2_ESM.xlsx-Table_S4-Gene; 41556_2025_1852_MOESM2_ESM.xlsx-S5_-WT_T6_cis_vs_un_pool2-eHAP_iCas9_WT_cisplatin_vs_untreated_Pool_2_-_related_to_Figure_2B; 41556_2025_1852_MOESM2_ESM.xlsx-S5_-_PrimPol_vs_WT_un_pool2-eHAP_iCas9_WT_vs_PRIMPOL_KO_-_untreated_Pool_2; 41556_2025_1852_MOESM2_ESM.xlsx-S5_-_PrimPol_vs_WT_CDDP_pool2-eHAP_iCas9_WT_vs_PRIMPOL_KO_-_cisplatin_treated_Pool_2_-_related_to_Figure_2E; 41556_2025_1852_MOESM2_ESM.xlsx-S5_-_PrimPol_CDDP_vs_un_pool2-eHAP_PRIMPOL_KO_cisplatin_vs_untreated_-_Pool_2_-_related_to_Figure_2G

Paper: PMC12904793
